Paper: PMC8774635
Gene lists read by software from the paper's tables and supplementary files (Rummagene). Names were converted to human gene symbols, whatever the organism studied; row order is not kept.

Column: gels-08-00016.nxml--Formula
Caption: on the investigated dependent response of the developed niosomal emulgel formulations is obvious in **Table 1**  Experimental design for different colchicine niosomal emulgel formulations and their observed values of responseX1 (g)F1F2F3F4F5F6F7F8F9F10F11F12F13F14F15F16F17
Genes (10): ATP5PF, F10, F11, F12, F2, F3, F5, F7, F8, F9
